Paper: PMC3584611
Source: Rummagene, which extracts columns of genes from supplementary tables. Genes are given as human symbols even where the study used another organism, and not in the table's order.

Column: ORT-84-92.nxml--Group
Caption: destruction and abscess formation. 4 rats were killed or died preoperatively because of aspiration (**Table 3**)  Histopathology scoresControlG1G2G3G4G5G6G7G8
Genes (6): BAG6 PRB3 C6orf47 CLIC1 GPANK1 MSH5
